Paper: PMC10560193
Source: Rummagene, which extracts columns of genes from supplementary tables. Genes are given as human symbols even where the study used another organism, and not in the table's order.

Column: 10637_2023_1383_MOESM1_ESM.docx-1-Unnamed_0
Caption: panel was performed, targeting 151 genes involved in cancer pathogenesis and DNA-repair (see Supplemental **Methods**)  Supplementary file1 (DOCX 230 KB)
Genes (5): ARID1A KRAS PIK3CA PTEN TP53
